Paper: PMC13546678
Gene lists read by software from the paper's tables and supplementary files (Rummagene). Names were converted to human gene symbols, whatever the organism studied; row order is not kept.

Column: ACEL-25-e70694-s001.pdf-0-Unnamed_0
Genes (22): ATM, ATR, ATRIP, ATRX, BLM, CHAMP1, CHEK1, DAXX, DNMT1, ERCC4, FANCD2, FANCM, GPR148, GPT, HDAC9, HIRA, HNMT, IDH1, KCNJ11, KDM1A, NR2F6, RNPEP
